Source: Rummagene, which extracts columns of genes from supplementary tables. Genes are given as human symbols even where the study used another organism, and not in the table's order.

Genes (6): IL10, MS4A4A, VSIG4, IRF5, CD68, STIM1
Column: fgene-13-817118.nxml--Description
Caption: relationship between SHC1 expression and markers of TAMs, M1, and M2 macrophages (Tables 2, **3**)  Correlations between SHC1 and gene markers of immune cells in GEPIATumorCorTAMCD68IL10M1IRF5COX2(PTGS2)M2VSIG4MS4A4A

Paper: PMC9115805
